Paper: PMC12804759
Source: Rummagene, which extracts columns of genes from supplementary tables. Genes are given as human symbols even where the study used another organism, and not in the table's order.

Column: 41420_2025_Article_2895.nxml-Table_1-Proteins
Genes (20): TFRC, JUN, HOXA9, GSDME, GSDMD, NR3C1, RIPK3, KEAP1, STAT3, METTL3, PARK7, NEK7, RIPK1, FTH1, NLRP3, ATF2, YAP1, SLC7A11, ZEB1, FOXK2
